Paper: PMC3595993
Source: Rummagene, which extracts columns of genes from supplementary tables. Genes are given as human symbols even where the study used another organism, and not in the table's order.

Column: v1.xml-Table_1-Protein_symbol
Genes (6): CUL4A, CUL4B, DCAF1, DDA1, DDB1, SAMHD1
